Paper: PMC7593399
Source: Rummagene, which extracts columns of genes from supplementary tables. Genes are given as human symbols even where the study used another organism, and not in the table's order.

Column: Data_Sheet_1.docx-0-Description
Caption: by GenePharma (Shanghai, China). The PCR primers and siRNA sequences are listed in the **Supplementary Material**  Click here for additional data file
Genes (60): HBZ, RTCB, KRT12, PDIA3, COPE, RPS2, RPS3A, DHX15, HSPA1A, CCT8, CCT5, KRT7, NOP56, TPM1, FARSA, HNRNPA2B1, TPM4, TF, VIM, NUCLEOLIN, HECTD1, CLTC, EEF1A1, GAPDH, ALB, HAGH, HSPA9, HPGDS, ATP5F1B, KRT5, DBN1, ACTR1A, SLC25A6, CHTF18, ANXA2, RSBN1, GSN, NPM1, PRDX3, GSTM2, DDB1, FLNB, RPS19, EEF1B2, CBR1, KTN1, ACTB, LANCL1, RPLP0, LMNA, HSPA5, EXOC4, PKM, PPIA, LYZ, MYH9, GLRX3, HSPA8, PGK1, ACTN1
